Source: Rummagene, which extracts columns of genes from supplementary tables. Genes are given as human symbols even where the study used another organism, and not in the table's order.

Genes (16): ABCA7, APOC1, APOE, BIN1, CEACAM16, CLU, CR1, EPHA1, HLA-DRB1, MS4A4E, NECTIN2, OARD1, PICALM, PTK2B, SLC24A4, TRAPPC6A
Column: Data_Sheet_1.docx-1-Gene
Caption: sources (Pierce and Burgess, 2013), and the details of related data were provided in **Supplementary Table 1**  Click here for additional data file

Genes (81): ASXL3, BAG3, BIN3, BRIP1, BST1, C5orf24, CAB39L, CAMK2D, CD19, CHD9, CHRNB1, CLCN3, CRHR1, CRLS1, CTSB, CYRIB, DLG2, DNAH17, DYRK1A, ELOVL7, FAM171A2, FAM47E, FAM47E-STBD1, FBRSL1, FCGR2A, FGF20, FYN, GAK, GALC, GBF1, GCH1, GPNMB, HIP1R, HLA-DRB5, IGSF9B, INPP5F, IP6K2, ITGA8, ITPKB, KCNIP3, KCNS3, KPNA1, KRTCAP2, LCORL, LRRK2, MAP4K4, MBNL2, MCCC1, MED12L, MEX3C, MIPOL1, NOD2, NUCKS1, PAM, PMVK, RAB29, RETREG3, RIMS1, RIT2, RNF141, RPS12, RPS6KL1, SATB1, SCAF11, SCARB2, SETD1A, SH3GL2, SIPA1L2, SNCA, SPPL2B, SPTSSB, STK39, SYT17, TMEM163, TMEM175, TRIM40, UBAP2, UBTF, VAMP4, VPS13C, WNT3
Column: Data_Sheet_1.docx-2-Gene
Caption: sources (Pierce and Burgess, 2013), and the details of related data were provided in **Supplementary Table 1**  Click here for additional data file

Paper: PMC9676950
